Paper: PMC7604352
Gene lists read by software from the paper's tables and supplementary files (Rummagene). Names were converted to human gene symbols, whatever the organism studied; row order is not kept.

Column: Table_1.DOCX-0-Gene
Caption: Click here for additional data file
Genes (12): ANGPTL4 BNIP3 CA9 LOXL2 P4HA1 P4HA2 PDK1 PGK1 PLOD1 SLC2A1 TLR4 USP13
